Source: Rummagene, which extracts columns of genes from supplementary tables. Genes are given as human symbols even where the study used another organism, and not in the table's order.

Genes (133): CYP46A1, FFAR4, NR2F2, CHEK2, ZCCHC10, DNAAF4, XPA, ZNF780B, TYRO3, ING2, SS18L2, MGAT4B, EAPP, TPK1, SEMA6C, COX20, RXRB, COPS9, AIPL1, FSTL5, BRI3, SAMD9L, NDUFAF2, RRP15, EFNA2, MAP9, LLPH, CCZ1, MITD1, RIIAD1, ATP5F1E, FBXO48, GLRX2, GTF2IRD2B, UBC, KHDRBS3, CD72, COMMD10, ITGAE, TIAL1, UPF3B, LACTB, FKBP3, ZCCHC9, H3-3A, CCDC34, ZNF835, OSTC, CLEC10A, FBXO46, EIF3J, KNG1, RSBN1L, C1orf146, GLRX, ADGB, MMP15, USP13, CASR, LRRC26, NICOL1, COX17, CD34, SELENOS, ZNF213, MAP2K1, APOH, BHLHE22, PCID2, TENT4B, NUDT22, ADNP2, CKAP4, PIGBOS1, SSC4D, OMA1, ALDH16A1, C15orf61, RRAGC, SMIM30, ABHD1, UTP23, MAP3K13, UBE2B, C1orf35, SREK1IP1, CCDC174, PRCD, KRT10, OR51M1, ZNF517, HEMK2, RLIG1, CAPN10, CETN3, UQCC6, CCDC181, HMGN1, ZCCHC3, GTF2A2, MRPS31, CDC23, CKLF, CASP6, NUS1, OLIG1, TMBIM4, NKX1-2, MYL5, SHD, ZNF7, ZNF81, ERGIC2, PSD4, BET1, PDF, FCRL1, MESP1, SMCO4, ZNF696, RAB13, TRIM65, NAT14, TMEM35B, NKAP, RGS9, NOP10, MPHOSPH10, MRPL1, TFAP2B, PABPC4, DUT, UBE2C
Column: deae072_supplementary_table_s1.xlsx-1st_vs_3rd_cc-Unnamed_5

Genes (699): ALPG, PLA2G2A, TPRX2, S100A13, PCDH8, KDM5C, OLFM2, ACTN2, FLRT2, OR1A1, TRIM51G, RBSN, PRAMEF10, ACOX2, PLEKHH3, TRNAU1AP, GOLGA6L22, PROCR, EML2, USP17L7, MAST2, FPR3, SERTAD1, ZNF707, CDK5RAP2, FAM90A26, PMAIP1, DDX39A, NPTXR, ZNF705B, FAM90A15, JMJD7-PLA2G4B, XAB2, B2M, SOCS1, TNFSF9, DEF8, AP3D1, SORL1, MBD3L5, EDEM1, IL1B, EDIL3, TNF, TEX54, FAS, USP17L11, TAF11L11, IFI30, H3C10, GIP, HMOX2, MECOM, ZNF66, AFMID, TOB2, PRAMEF20, GCNA, MSMB, TRIM49D2, ARHGAP31, OPTN, DSEL, TRIM64C, ERN1, RNF152, GRB2, RHOBTB1, GABRE, H2BC5, DRGX, TRIM48, SSU72L1, ZNF705D, CT47A6, PDE6B, PRAMEF25, EIF1AD, BORCS6, H4C14, CECR2, PDE11A, OVOL2, LDAF1, RHOB, ZSCAN5C, SPRY2, PRAMEF4, RGMA, MS4A4E, ERBB3, C14orf93, MBD3L2B, AKAP12, PRAMEF11, DEF6, TEC, ALPP, TRIM43, MYH6, PRAMEF9, EGR2, GALM, TRIM69, HARS1, ZNF679, CYP3A5, ARFGAP2, QTRT1, PYY, SACK1A, GCOM1, ITSN1, DENND2C, COL19A1, LRP4, FAM90A11, MAGEA4, RASD1, RBBP6, GATA6, CCDC85B, TEX26, SPAG4, NEUROG1, MAP3K8, H2AZ1, GNG11, PRAMEF5, SPMIP9, FRG2, ZNF622, SCG3, KLF9, ANKRD35, EIF5A2, ROR1, CD68, MBD3L2, NMNAT2, PROM1, PDE4DIP, NUDT4B, ARHGAP36, FRG2C, H3C3, OVGP1, NLRP8, DGKH, PRAMEF2, PRSS16, SACK1D, SSX4, PLPP3, TNFRSF21, HERC3, SRSF3, ZNF609, BLVRA, BHLHE41, LEUTX, GPR155, CCDC80, PRAMEF12, PRODH, DUXA, MSN, DISP3, GPR68, PALMD, HES1, EFCAB3, OTX1, PRR23B, FRG2B, USP28, POLR2G, TREML2, GOLGA8A, MAFB, ABCA3, COPG1, GPRC5B, PREX2, C14orf132, IRX5, UBXN1, ACAA1, NANOGNB, PRAMEF27, PNP, ITGA5, SAMD14, LAMA3, TUBB2A, DYNLT3, BMP4, SRARP, VCX3B, SULT1B1, GOLGA6L1, ANKRD53, MFAP5, HK1, EED, TAF11L13, PDGFRA, GDI1, ECT2L, CCDC32, BTG2, DGKK, VNN1, CRYGC, HMGA2, PLXNB3, PRORP, KDM5B, MYORG, TRABD2A, MYLK3, PYGL, CCNA1, OR9H1, PTGER3, UBA2, RAB31, ATF3, IGHMBP2, MC2R, IRF4, EFTUD2, SEPTIN4, H2AC11, TGIF1, SHC4, TUBB4B, CLC, PRAMEF6, CTSS, SEL1L3, TP53RK, LTBP3, TRIM38, GOLGA6L2, SPMIP6, KRTAP11-1, HLA-DRB1, SSU72L5, ESX1, CCND1, RTL8B, NES, TRIM49D1, GATM, IL6R, ZNF735, HNRNPCL3, CDK16, LSM14B, HNRNPL, MAP1LC3B2, ZNF479, PIMREG, LAYN, CSKMT, RAPGEF4, KLHL21, HOXC10, VN1R4, LAD1, ZSCAN5B, FAM90A20, UBTFL1, ACTB, MCC, CXCR4, SLC12A1, ACOX1, WDFY2, ZNF280A, RORB, SRSF2, CNFN, KLK4, HAND1, SLC34A2, TMCO4, JUNB, LBX1, NOSIP, RNF183, KIAA0408, USP17L2, CKMT1B, INPP5K, TBR1, LDLRAD4, CACHD1, TPST1, TRIM49, SULT1A4, CLDN7, KITLG, SELENOP, OR10G3, SRRT, CCNE2, ANXA2R, MBD3L3, F11R, ABCA13, DLL4, LGI1, NRARP, RBM7, H2AB3, PPP2R1A, WDR46, GOLGA8M, TIMM8A, KLK11, HNRNPCL1, OPRM1, BTBD1, ZSCAN4, H3Y1, RP1L1, BCL11A, SYT8, TAF11L2, S100A10, PTGIS, CCS, RNF113B, SOWAHC, MEIS2, HNRNPCL2, RFK, PSMB9, MAGEA2, PFKFB3, SPTLC3, CDH9, POLH, KDM4E, MYC, NXF1, LRPAP1, H2AC19, WDR77, BAX, CADM2, NFIA, FXYD4, SAR1B, GADD45B, BEX4, BLVRB, CHTOP, KHDC1L, HOATZ, FBXO2, ATP1B2, GDF15, GSTM1, KCTD6, LAS1L, GRID1, GADD45A, C8A, TNNC2, FIGN, VCX, MARCKSL1, ATOSB, BCL2L11, PGM2L1, CST8, CD53, FAM43A, FAM241A, H4C3, SSU72L2, PCED1B, BEX2, GPR50, ARHGAP23, OVOL1, RNASE10, PTP4A1, CDK6, MAPK14, AKR1B15, TRIM49B, NDUFS2, ANXA8, NWD1, H2AJ, PROX1, NMT2, WWTR1, TMEM45A, JUN, RFPL2, BYSL, SSU72L6, IDH2, USP17L22, THOC5, PRAMEF8, ENC1, GOLGA8O, FAM90A13, SNX15, SPMAP2L, USP17L17, ACO2, PDE12, ANP32E, SMARCC2, PTPRZ1, CKMT1A, NPIPB4, KCTD14, SMPDL3A, GABRA2, ZNF630, USP6, SLC7A6, EIF4A3, CC2D2A, DIRAS2, CALCOCO1, TRIM43B, GPBAR1, TUBA1A, ZNF608, KLF18, KCNE3, H2BC9, PRAMEF13, FOLH1, DUXB, TMEM212, D2HGDH, PLVAP, RAB17, DSC1, DHX9, UBE2L6, CCNJL, FAM151A, GAGE12F, KRT14, TRIM49C, AAMDC, ELAVL4, DLX1, BTK, RIMS1, TAF11L5, FBXW10B, GATA2, NHEJ1, PHACTR2, LIMK2, AMDHD1, ELL3, ZIM3, CAPN8, ADRB2, GATC, MAGEA2B, USP29, DLX5, PRR20G, PRAMEF18, ANXA2, GLIS2, TOR1B, AMPD1, TAP2, ID2, HS3ST6, CDX2, FCGBP, PRAMEF17, NFKBIZ, LILRA4, VAX1, PDHA1, PRPH, H2BC13, SMTN, GABRQ, PPP1R3B, SAMD8, ASNS, RFPL1, ZSCAN5A, FRAS1, MAGEA12, LRRIQ4, ZNF621, C2CD4B, OR6Y1, ELOA2, AVPI1, PLEKHD1, IER5, H2AC14, SLC2A3, NSD1, ARC, TAF11L12, RGPD6, RIT1, NANS, H2AC17, SERPINB6, ROBO4, DDIT3, TNFAIP1, TTLL7, SMOC1, OAZ2, PCDHGA12, SOX4, EME2, FSTL1, GAGE1, CAMK2N1, VMO1, CRABP2, KLRG2, RFPL4B, UNC80, TRIM51, NOTCH2, NDN, PRAMEF15, IMP4, SLC35E4, GAGE13, CDKN1A, GAGE2A, PSMB8, PM20D1, TRPM6, CUL2, ALDOC, CST1, MYCN, TFAP2C, RBM5, ID1, DCBLD2, DHRS7, GLRA3, SBDS, KCNA1, ZFYVE1, CD22, NRP1, NEUROD4, NKD1, ZMAT4, COL6A5, ISLR2, PRR23D1, PRAMEF19, UGT1A6, PABIR3, RUNX2, CSAG1, RFPL4AL1, NEFM, GOLGA6L7, TMEM31, PRAMEF33, DBR1, POLD4, KCNMA1, EFNA1, SOX2, ZBTB40, DIS3, PDK3, CPHXL, BECN2, DNHD1, TERF2IP, PHOX2B, CT45A1, TAPBPL, LIPH, MTCL3, GAST, DCAF4, SNAI2, HLA-DQA1, RFPL4A, SSU72L4, DVL3, ZNF394, ZNF496, GRAMD1B, KDM4F, PRAMEF26, LRRC34, CCDC190, SETD7, VCX3A, IDH3G, ZNF705A, USP17L20, CTSB, ZNF596, CERS5, RRAD, VDAC2, OR5AS1, GPR78, LPCAT2, FTSJ3, HESX1, KCNK10, FAM90A12, EN1, KANSL3, SRSF8, PERP, GOLGA8R, MPZL2, TCEAL7, ALYREF, ART3, GET3, IFNL4, PIF1, TEP1, RRAGD, PRAMEF14, TCF21, CLDN6, GOLGA8J, HOXB6, ZNF296, TTR, ZCCHC12, TRIM64, PRAMEF7, PRAMEF1, NPIPB13, POLR3K, ADAMTS14, HSPA2, TRIM64B, KCNK1, TPRX1, LBH, ADGRE1, KRT8, NPTX2, FHL1, SOAT1, ZFP36L1, RSRP1, FUT9, CHST11, GLI3, MED31, BCOR, CT47A1, ACSM2B, ZFHX4, PAGE1, KLF10, DTX3L, ZNF705G, PRR20A, DPPA2, PASD1, KLF17, COPE, SEPTIN9, GOLGA8K, SNAI1, FAM90A24, IER3, TRIM39, ICAM5, LY9, FOSL1, OPRD1, TCEAL9, KHDC1, FAM90A1
Column: deae072_supplementary_table_s3.xlsx-1st_versus_4th_cc-Supplementary_Table_S3_Differentially_expressed_genes_in_androgenotes_between_1st_and_4th_cell_cycle

Genes (181): PCNA, BRI3, MAP9, COPS9, GLRX, TPK1, NDUFAF2, GPATCH11, SMIM30, TNFSF12-TNFSF13, BMP2K, SS18L2, TNRC6B, ZNF835, RPS6KA6, SOCS7, ALDH16A1, USP13, CCNP, COX20, FAM220A, TENT4B, CALM2, CYP46A1, COMMD10, CYP8B1, NEUROD2, WDR26, FGF23, TMEM60, NKAP, RASEF, ZC3H8, MRPL1, ADO, FSTL5, LAMTOR3, CASR, ANGEL2, KIAA1143, TSLIG3B, ITGB3BP, PIGBOS1, TFAP2B, FBRS, RRP15, EIF2S2, UBC, NSRP1, SRP19, SUB1, KHDRBS3, TOPAZ1, FFAR4, CLPS, MEX3A, SLF1, ITGAE, MUC12, SERF1B, RLIG1, WBP4, SNX12, CCDC34, MTIF3, NR1H4, CIRSR, ZCCHC9, MITD1, MAP2K1, NOP10, LRP2, AKAP9, EIF5B, B3GNT7, NUDT22, UBE2B, SVIP, SHD, FAM133B, DUSP7, RPN1, AK6, CHD1, UPF3B, UST, DNAAF4, CLEC10A, NT5C3A, FKBP3, CCDC192, GBP4, GNG10, ADNP2, SELENOS, MEX3D, FBXO33, LLPH, KNG1, NR2F2, BHLHE22, LARP7, PCID2, COMMD8, NIPAL1, MRPS18C, ZNF442, ANKRD49, C15orf61, CCDC142, PTGFRN, UQCRB, CNOT11, IL4, PGRMC2, MRPS31, CIAO3, SPOCD1, HSPE1, COX17, SEC62, EIF3E, C1orf146, ERGIC2, BOD1, ING2, ZCCHC10, MYPOP, MOB4, CDS1, PITPNM3, OR2AJ1, CHEK2, ATP5F1E, HMGN1, TMEM216, ZNF688, OSTC, ADGB, TSPAN12, PLCXD3, BET1, C5orf47, ESF1, GLRX2, TNRC6A, DNAJB7, TMBIM4, SCRIB, SRL, AASDHPPT, SREK1IP1, NKX1-2, LRATD2, PABPC4, CKLF, GTF2H2, SH2B1, PSMA3, RRAGC, NUP37, TTC16, TPRKB, UBE2U, DNAJC2, WDR83OS, MYCBP2, MPHOSPH10, FRA10AC1, ITGA3, CASP6, PDZD9, NUS1, OLIG1, TMEM35B, CETN3, DPY30, CCDC181, ANKRD37, MGAT4B, CFAP210
Column: deae072_supplementary_table_s3.xlsx-1st_versus_4th_cc-Unnamed_5

Genes (214): TCEAL9, KHDC1, ZNF705B, TIMM8A, PRR23B, TOR1B, UQCC3, CLDN7, SLC12A4, PLXNB3, TMEM31, APOBEC3F, SYP, GLA, SNURF, PCDHB16, IQSEC2, ZNF696, PRR20G, ZNF891, GOLGA8K, GCM1, HCLS1, NES, FBXO46, MYOZ3, NKD1, ZNF75D, TRARG1, CCNJL, NLRC4, MAP1LC3B2, H2BC15, TPST1, EIF1AD, MRPL17, UBAP1L, HSD17B1, UBE2L5, CD68, MAGEA12, TAF13, PAGE1, SRPX2, PGRMC1, SACK1D, POLR3K, HNRNPCL3, CLIC2, MMP28, OPRD1, IMP3, AFAP1L1, VDR, VWCE, KPTN, WDR45, PCDH19, PABIR3, KLHL21, FOXD2, TP53I3, LY9, SMPD2, POP5, ATAD3B, BCOR, ARX, GATA2, FLT4, SNX32, BTK, KHDC1L, ESRP2, GPC4, H2AB2, SNN, D2HGDH, RFK, HYAL1, CDR2L, LIPH, CKMT1B, ARHGAP36, PI4K2A, RAB9A, KLRG2, BLVRB, PDE10A, CCIN, H3C3, BEX4, CT47A11, ZNF394, SSX2B, GOLGA6L7, SIRT2, TP53RK, RHOXF2, SEZ6L2, MAGEA2, PURB, RAB34, EPPK1, CDKN1A, RPF2, DISP3, ALDH2, VCX3A, MAMLD1, AMDHD1, PRDX1, GPR50, ATP1B2, ACSS2, CMBL, MID1IP1, PALD1, CCND1, GATC, GPX4, AMT, SMIM12, PBDC1, ALPP, HS3ST6, TEP1, PNPLA1, ALPG, ESX1, TYRO3, RAD52, MMP9, LBH, ZSCAN23, MAGEA4, OSGEP, RHOXF2B, TEX26, RAB13, HOXB13, RBP7, GPR155, SRSF3, PRORP, SLC25A43, MAGEA2B, AQP11, PRAMEF27, MC2R, CDC42EP2, H2BC13, ACOX3, H4C14, POLD4, CETP, AK7, INTS6L, PTRH1, FAM9A, CHMP1A, PTGIS, CHRNB1, H4C15, ZNF789, APOBEC3D, GABRE, TMEM52B, MECOM, CT47A6, ADAP2, AP4M1, PMAIP1, DYNLT3, MYG1, RTL8B, FAM43A, PROCR, GABRQ, ANXA2, HNRNPL, C8orf33, FHL1, PRAMEF4, GALM, RGL1, SLC35E4, H2AC19, PRR23C, LRP4, RANBP3L, PSD4, PPP1R3B, NMNAT2, WNT5A, KDM5B, ABHD1, RNASE10, RTBDN, MICOS13, EGLN2, GCNA, SAMD9L, GIP, ARSD, ZNF7, PIM2, SSX4, PCDHB3, DPPA4, DGKK, MSN, AJUBA, ST6GALNAC3
Column: deae072_supplementary_table_s5.xlsx-3rd_versus_4th_cc-Supplementary_Table_S6_Differentially_expressed_genes_in_androgenotes_between_3rd_and_4th_cell_cycle

Genes (88): CHAT, SRY, ACKR3, UTY, ANKRD9, THNSL2, SERPINA5, RPS4Y1, MAPKAPK3, NEUROD1, RUNX3, SLC52A3, PDE5A, PPP1R9B, PLEKHS1, MACIR, IFI27L2, INSM2, TMEM38A, KRT20, KCNJ3, MAP3K12, CAMKK1, ZNF670, ADAM29, FOXG1, PCDH11Y, HOXD13, TNFRSF10A, LANCL3, VWA3B, KCNG1, C16orf78, BOC, ZNF317, C20orf144, MAGEB16, PITPNM3, HRK, SLC36A4, COL15A1, C16orf89, MYF6, B3GNT7, DDX3Y, PDGFC, GCNT4, NEUROD2, C1QTNF7, SLCO5A1, LRRN3, SLC27A4, CNKSR3, RSAD2, CSRNP3, ARGFX, SERP2, LRATD1, RNF207, ZNF721, TTC21A, TMEM117, CFAP97D2, ZFP42, PEDS1-UBE2V1, TBX19, FOLR3, LRRC2, CLNK, COL16A1, PTCHD1, CLEC1B, CGA, ITGA3, GRM3, TCAF2, SNAI2, MAP3K1, NOP9, SLC47A2, HAPLN1, TSPY4, GALNT13, CACNA1B, SPMIP10, NDST3, CLPS, SPATA31G1
Column: deae072_supplementary_table_s5.xlsx-3rd_versus_4th_cc-Unnamed_5

Paper: PMC11145015
